Paper: PMC2650415 (part 2 of 3)
Source: Rummagene, which extracts columns of genes from supplementary tables. Genes are given as human symbols even where the study used another organism, and not in the table's order.

Column: pone.0004687.s011.xls-Up_in_PC3-Gene_Symbol
Genes (1367): A2M, AAMDC, AARSD1, ABCA3, ABCB1, ABCB4, ABCB6, ABCC6, ABCD2, ABHD1, ABHD12, ABHD14A, ABHD2, ABI2, ACAA2, ACAT1, ACOT2, ACTR3B, ACVR2B, ADAM12, ADAM22, ADAM23, ADAMTS19, ADAMTS3, ADAMTS4, ADAMTS5, ADAMTS9, ADCY1, ADD2, ADGRA2, ADGRB1, ADGRB2, ADGRB3, ADGRG2, ADGRL2, ADGRV1, ADORA2A, ADRA2A, ADRA2C, AEBP1, AGT, AHI1, AIF1L, AK5, AK7, AKR1E2, ALDH5A1, ALG8, ALK, ALMS1, AMH, AMOT, AMT, ANGPT1, ANGPTL2, ANKRD10, ANKRD13B, ANKRD45, ANP32E, ANTXR1, AP1S2, AP3B2, AP4M1, APBA2, APBB1, APC2, APOC1, AQP1, AQP10, ARB2A, ARC, ARHGAP19, ARHGAP28, ARHGAP31, ARHGAP4, ARHGAP42, ARHGAP6, ARHGEF17, ARHGEF25, ARHGEF6, ARL16, ARL3, ARMC9, ARNT2, ASAP3, ASB13, ASCL1, ASGR1, ASPM, ASRGL1, ASTN2, ATCAY, ATOH8, ATP5PF, ATP6V1G2, ATP8B2, ATP8B3, ATRNL1, ATRX, AUTS2, AXIN2, B3GAT1, B4GALT6, BACE1, BACH2, BAMBI, BATF3, BAX, BCAN, BCHE, BCL2, BCOR, BCORL1, BEND5, BEND7, BEX1, BGLAP, BIN1, BMF, BMP7, BPHL, BRD3, BSCL2, BST1, BTBD3, C1D, C1QL1, C1QTNF2, C1QTNF5, C1orf198, C1orf21, C21orf58, C3orf18, C5, C6, C7, CABCOCO1, CACNA1G, CACNA2D2, CACNG4, CALCB, CAMK1, CAMK4, CAMKV, CARD8, CARD9, CASD1, CASKIN1, CASP3, CBLN2, CBX1, CBX5, CCAR2, CCDC102A, CCDC14, CCDC181, CCDC3, CCDC40, CCDC74B, CCDC77, CCL2, CCND1, CCP110, CD163L1, CD200, CD248, CD302, CD320, CDC14B, CDCA7L, CDH11, CDH2, CDH24, CDK2AP1, CDK4, CDK5, CDK5RAP3, CDKN1C, CDKN2C, CDO1, CDON, CDR2L, CELF3, CELSR3, CEND1, CENPF, CENPV, CEP170, CEP44, CEP68, CERK, CFAP91, CFI, CFL2, CHCHD3, CHD3, CHD4, CHD7, CHDH, CHGA, CHGB, CHKA, CHML, CHN1, CHRD, CHRM2, CHRM3, CHRNA3, CHRNA5, CHRNA7, CHRNB4, CHST10, CHST12, CHST13, CHST8, CHSY1, CIB2, CILP, CKB, CLDN5, CLEC11A, CLMP, CLU, CLYBL, CNKSR3, CNN1, CNN3, CNNM3, CNRIP1, CNST, CNTFR, CNTNAP1, COCH, COL1A1, COL3A1, COL5A1, COL6A1, COL6A2, COL9A3, COLEC11, COLGALT2, COMP, COQ10A, COQ8A, CORO6, CPEB1, CPLX1, CPNE2, CPT1C, CPVL, CRABP1, CRACD, CRB1, CRCP, CREB5, CRISPLD1, CRLF1, CRMP1, CRTAP, CRYBB2, CRYGC, CRYM, CSAG1, CSAG2, CSAG3, CTHRC1, CTNNA2, CTSK, CTXN1, CUX2, CXCR4, CXXC4, CXXC5, CYB561, CYB561A3, CYFIP2, CYGB, CYP2U1, CYTL1, DAAM2, DACH1, DAND5, DAPK1, DBF4, DBH, DBN1, DCAF7, DCHS1, DCN, DCX, DDAH1, DDAH2, DDC, DDR2, DENND2A, DENND5A, DGKB, DGKD, DHPS, DHTKD1, DHX9, DIO3, DIP2C, DIPK1B, DIRAS1, DISC1, DISP1, DKK1, DKK2, DLC1, DLG2, DLK1, DLL3, DMPK, DNAJB5, DNAJC12, DNALI1, DNM1, DNMT1, DNMT3A, DNMT3B, DOCK1, DOCK11, DOK1, DOK4, DOK6, DPM3, DPY19L1, DPYSL2, DPYSL3, DPYSL4, DRAXIN, DRC4, DRC8, DTNA, DTX1, DTX3, DUSP16, DUSP2, DUSP26, DYDC2, DYNC1I1, DYNC2I2, DZIP1, DZIP1L, DZIP3, ECEL1, EDNRA, EEF1A2, EEIG2, EFEMP2, EFHD1, EFNB3, EFS, EGFL8, EHMT2, ELAPOR2, ELAVL1, ELAVL3, ELAVL4, ELMO1, ELN, EME1, EMILIN1, EMILIN2, EML1, EML4, ENAH, ENO2, ENO3, EPB41L5, EPDR1, EPHX2, EPOR, ESRRG, ETV1, ETV4, EVL, EXTL2, EYA1, EYA4, EZH2, F10, FADS1, FADS2, FAM117B, FAM13B, FAM163A, FAM167A, FAM171B, FAM184A, FAM222A, FAM43B, FAM78A, FAM89A, FANCC, FANCL, FARP1, FAT4, FBLN1, FBLN2, FBN1, FBXL17, FBXL7, FBXO15, FCGRT, FERMT2, FEV, FGF14, FGFR1, FGL1, FHL1, FILIP1, FKBP7, FLNC, FLOT1, FLT1, FMC1, FMN2, FN3KRP, FNDC11, FOXN4, FOXRED2, FREM1, FRMD4A, FRY, FRZB, FSD1, FSTL1, FSTL5, FTSJ3, FUS, FUZ, FXYD6, FZD1, FZD2, FZD4, FZD7, FZD9, GAB2, GAL, GAL3ST1, GAL3ST3, GALM, GALNT13, GALNT16, GAMT, GAP43, GARNL3, GAS1, GATA2, GATA3, GATA4, GATM, GBX2, GCAT, GCH1, GDAP1L1, GFPT2, GGT7, GIGYF1, GJC2, GKAP1, GLCCI1, GLDC, GLI2, GLIPR2, GMCL1, GNAS, GNAZ, GNG2, GNG4, GNG7, GNG8, GP1BB, GPC2, GPC3, GPER1, GPR162, GPR19, GPR22, GPR37, GPRASP1, GPS1, GPSM1, GPT, GPX7, GREB1, GREM1, GREM2, GRID1, GRK3, GRM7, GRM8, GSC, GSE1, GSPT2, GSTA4, GSTM4, GSTT1, GSTT2, GTF2I, GUCY1A1, GULP1, GUSB, GYG2, H2BC26, H2BC5, H3C1, H3C12, H3C6, H4C13, H4C2, H4C3, H4C4, HAND1, HAND2, HCN3, HCN4, HDAC4, HDAC5, HDAC8, HDAC9, HERPUD2, HES6, HES7, HEY1, HGF, HHAT, HMBOX1, HMGB1, HMGB2, HMGN3, HMX1, HNRNPA0, HNRNPK, HOXC10, HOXC5, HOXC8, HOXC9, HOXD10, HOXD3, HOXD9, HPCA, HPCAL1, HPF1, HRK, HS3ST5, HS6ST2, HS6ST3, HSD11B1L, HSF2, HSF4, HSPA12A, HSPA2, HSPB8, HTR2B, HYAL2, HYI, ICAM2, ID2, ID4, IFFO1, IFT22, IGF2BP3, IGFBP2, IGFBP5, IGFBPL1, IGFLR1, IGSF1, IL11RA, IL17D, IL17RD, IL27, IL7, ILF3, INA, INPP5F, INSM2, INTS9, IQCE, IQCN, IQGAP2, IRAG1, IRS2, ISG20L2, ISL1, ISLR, ISLR2, ISOC1, ISYNA1, ITGA1, ITGA7, ITGA9, ITM2A, ITM2C, ITPR1, ITPRIPL1, JADE1, JADE3, JAKMIP1, JAKMIP2, JAM2, JAM3, JPH3, KALRN, KANK2, KATNAL2, KBTBD11, KCNC1, KCNH2, KCNH8, KCNJ2, KCNJ8, KCNK3, KCNK5, KCNQ1, KCNQ2, KCTD20, KHK, KIAA0408, KIAA1549, KIAA1614, KIF1A, KIF21A, KIF26A, KIF26B, KIF4A, KIF5A, KIF5C, KIF7, KIRREL2, KLF12, KLF15, KLHL13, KLHL23, KLRG1, KNDC1, KNTC1, KRTAP5-8, LAG3, LAGE3, LARGE1, LAS1L, LAYN, LDLRAD4, LEF1, LEPR, LGR5, LIFR, LIMD2, LIN28B, LIX1L, LMCD1, LMO1, LMTK1, LOC389831, LONRF2, LOXL3, LRCH2, LRFN2, LRP1B, LRP3, LRP4, LRRC17, LRRC3, LRRC32, LRRC34, LRRC49, LRRC4C, LRRC73, LRRC75A, LRRN1, LRRN3, LSAMP, LSP1, LTK, LUM, LYL1, LYNX1, LYPD1, LZTS1, MAB21L1, MAB21L2, MAFB, MAGEA1, MAGEA10, MAGEA12, MAGEA2B, MAGEA4, MAGEA6, MAGEC1, MAGED4, MAGEH1, MAGI2, MAN1A1, MAN1C1, MANEAL, MAOB, MAP1A, MAP1B, MAP1LC3A, MAP2K6, MAP3K12, MAP3K3, MAP6, MAP9, MAPK10, MAPRE2, MAPT, MARCKSL1, MAST1, MCF2L, MDC1, MDK, MEF2B, MEF2C, MEGF6, MEGF8, MEIS2, MEIS3, MERTK, METTL3, MEX3B, MEX3D, MFAP4, MGARP, MGAT5B, MGP, MICU3, MIDEAS, MKRN3, MLLT11, MLLT6, MMD, MMP11, MMP16, MMP2, MMP23B, MNS1, MPDZ, MPP1, MPP2, MRAP2, MRAS, MRC2, MRM3, MSH2, MSRB2, MSRB3, MTARC1, MTMR4, MXD3, MXRA7, MXRA8, MYCBPAP, MYCN, MYEF2, MYH10, MYL3, MYLK, MYOZ3, MYRF, MYRIP, MYT1, NANOS1, NAP1L1, NAP1L5, NARF, NASP, NAV2, NBEA, NCALD, NCAM1, NDN, NEFH, NEFL, NELL2, NEO1, NES, NEUROG2, NFATC3, NFIB, NID1, NID2, NKAIN1, NKD2, NLGN1, NLGN3, NMNAT2, NMU, NNAT, NOC2L, NOL4, NONO, NOTCH4, NOX4, NPFFR2, NPY, NPY2R, NR2F1, NR4A1, NR4A3, NRCAM, NREP, NRG2, NRN1, NRSN2, NRTN, NRXN2, NSD2, NSG1, NSG2, NSUN7, NT5DC2, NT5M, NTHL1, NTNG2, NTRK1, NUDT1, NUDT10, NUDT21, NUP160, NUP205, NUP210, NUP43, NYNRIN, OBSCN, OBSL1, OCA2, ODAD4, ODAM, ODF2, OLFM1, OLFML3, OPRL1, ORAI2, OTULINL, PAICS, PALD1, PALM, PAM, PAQR6, PAQR8, PAQR9, PARP1, PARP10, PASK, PAX4, PAXIP1, PBX3, PCBP3, PCBP4, PCDH17, PCDH18, PCDH20, PCDH9, PCDHA1, PCDHB10, PCDHB11, PCDHB14, PCDHB2, PCDHB4, PCDHB7, PCDHB9, PCOLCE, PCOLCE2, PCSK6, PCYT1B, PDCD6, PDE3B, PDE4A, PDE4B, PDE6B, PDE9A, PDGFRA, PDGFRB, PDGFRL, PDIA2, PDK2, PDK4, PDLIM3, PDXP, PDZD4, PDZK1, PDZRN3, PEG10, PFAS, PGBD5, PHACTR3, PHB1, PHC1, PHETA1, PHF14, PHF19, PHF21B, PHOX2A, PHOX2B, PHTF1, PHYHIPL, PIANP, PIERCE1, PIR, PKIA, PKN3, PLAAT1, PLCB4, PLCD4, PLCE1, PLCG1, PLCL2, PLCXD1, PLCXD3, PLEKHA6, PLEKHG4, PLEKHO1, PLPP7, PLPPR4, PLPPR5, PLTP, PLXNA2, PLXNA4, PLXND1, PM20D2, PMP22, PNMA2, PNMA3, PNMA5, PNMT, PODXL, PODXL2, POGLUT2, POGZ, POLE, POLG2, POLR2B, POLR2C, POLR3GL, POLR3K, POPDC2, POU6F1, PPFIBP2, PPM1E, PPM1M, PPP1R13B, PPP1R16B, PPP1R9A, PPP2R2C, PPP2R3B, PPP2R5C, PRAME, PRCP, PREX1, PRICKLE1, PRIMA1, PRKAR1B, PRKAR2B, PRKCA, PRKD3, PRMT6, PROCA1, PROS1, PROX1, PRPH, PRR11, PRR29, PRR3, PRRT2, PRRX2, PRSS12, PRSS35, PRSS36, PSD3, PSIP1, PTGER1, PTGER2, PTGS1, PTH2R, PTN, PTPRN2, PTPRO, PTPRR, PTX3, PUS7, PYGO1, PYGO2, QPRT, RAB33A, RAB3C, RAB42, RAB6B, RAD54B, RAI2, RAMP1, RAPGEF4, RARB, RASA4, RASGRP2, RASL10B, RASL11B, RASSF2, RASSF8, RAVER1, RAX, RBMS3, RBP1, RBPMS2, RCN3, RDM1, RECK, REEP1, REEP2, RELN, REPIN1, RET, RFC3, RFLNA, RFLNB, RGL1, RGS16, RGS2, RGS4, RGS5, RHBDL3, RHOBTB1, RHOBTB2, RHOBTB3, RHOU, RIMBP2, RIMS2, RIMS4, RMI1, RNASEH2A, RNF112, RNF122, RNF144A, RNF150, RNF157, RNF175, RNF182, RNFT2, ROM1, ROR1, ROR2, RORB, RPA1, RPA2, RPA3, RPIA, RPP25, RPRM, RSPH14, RTL5, RTL6, RTN1, RUNDC3A, RUNDC3B, RUNX1T1, RUVBL1, S100B, SACS, SALL2, SALL4, SAMD1, SAMD11, SAMD13, SAMD14, SAP30, SAPCD1, SAPCD2, SARDH, SARM1, SATB1, SCAMP5, SCARA3, SCARF2, SCCPDH, SCD5, SCG2, SCG3, SCG5, SCGN, SCHIP1, SCLY, SCN4B, SCN5A, SCN9A, SCRG1, SDC2, SDC3, SDK1, SEMA3C, SEMA4C, SEMA5B, SEMA6A, SEMA6C, SEPTIN6, SERP2, SERPINA5, SERPINF1, SERTAD4, SETDB1, SETMAR, SEZ6L, SFRP1, SGCE, SGIP1, SGSM1, SH2B2, SHC3, SHD, SHF, SHOX2, SIX6, SKP2, SLC10A4, SLC16A9, SLC18A1, SLC22A17, SLC25A29, SLC27A3, SLC27A6, SLC29A4, SLC35B4, SLC36A4, SLC39A10, SLC40A1, SLC4A8, SLC5A6, SLC6A2, SLC7A14, SLC8A3, SLF1, SLIT2, SLIT3, SMAD6, SMARCAD1, SMARCC1, SMARCD3, SMC1A, SMC3, SMO, SMPD3, SMYD3, SNAI1, SNAP25, SNRNP200, SNRPE, SOHLH2, SORCS1, SOSTDC1, SOX1, SOX11, SOX12, SP5, SPAG4, SPARCL1, SPOCK2, SPON2, SPPL2B, SPRY1, SPRY2, SRCIN1, SRSF12, SSBP2, SSPN, SSUH2, ST3GAL6, ST6GAL2, ST6GALNAC3, STAC, STAC2, STARD8, STAU2, STK33, STK38L, STMN2, STMN3, STMN4, STON1, STOX1, STOX2, STRA6, SUPT16H, SUSD1, SUV39H2, SV2A, SV2C, SVOP, SYN2, SYNE2, SYNE3, SYNM, SYNPO2, SYT11, SYT15, SYT3, SYT4, SYT9, TAF1A, TAFA5, TAGLN3, TAMALIN, TBC1D16, TBC1D8, TBCD, TBX2, TBXA2R, TBXAS1, TCEAL7, TCF15, TCF3, TCF4, TCF7, TEAD2, TEDC2, TEKT2, TENM4, TERT, TESC, TESMIN, TFAP2B, TFB2M, TGFB3, TGIF2LY, THAP2, THBS3, THRA, THY1, TIGD3, TIMP2, TLCD3B, TLE3, TLE6, TLX2, TLX3, TM7SF2, TMCC2, TMEFF1, TMEM100, TMEM108, TMEM119, TMEM121B, TMEM130, TMEM145, TMEM204, TMEM237, TMEM266, TMEM35A, TMEM9, TMEM97, TMEM98, TMOD1, TMT1A, TMTC1, TMTC2, TMTC4, TNNI3, TNRC6C, TNS2, TOP1MT, TOP2B, TOPBP1, TOX, TPM1, TPM2, TRAF5, TRAM1L1, TRIB2, TRIM2, TRIM24, TRIM36, TRIO, TRO, TRRAP, TSEN54, TSHZ1, TSLIG1, TSPAN12, TSPAN18, TSPAN33, TSPAN8, TSPOAP1, TSPYL4, TSPYL5, TTC28, TTC8, TTYH2, TTYH3, TUB, TUBB2B, TUBB8, TUG1, TUSC1, TWIST1, TXNDC16, UBE2D4, UBE2S, UCHL1, UCP2, UGGT2, UGT3A1, UNC13D, UNC5C, URB2, USP11, USP13, USP21, USP51, VASH1, VASN, VCF2, VEGFD, VGF, WDHD1, WDR3, WDR90, WNK3, WNT6, WWOX, XPR1, XRN2, YPEL1, YPEL4, ZBTB34, ZC3HAV1L, ZC3HC1, ZC4H2, ZCCHC14, ZCCHC24, ZCCHC3, ZFHX4, ZFP82, ZIC1, ZIK1, ZKSCAN7, ZMAT1, ZNF177, ZNF22, ZNF256, ZNF273, ZNF280C, ZNF3, ZNF322, ZNF331, ZNF382, ZNF397, ZNF415, ZNF423, ZNF429, ZNF439, ZNF521, ZNF536, ZNF558, ZNF572, ZNF594, ZNF618, ZNF630, ZNF682, ZNF695, ZNF704, ZNF711, ZNF74, ZNF93, ZNRF1, ZSCAN2, ZSWIM5

Column: pone.0004687.s008.xls-EP156T-H3K4K27me3
Caption: only, 2 H3K27me3 only, 3) bivalent H3K4&K27me3 and 4) neither H3K4me3 nor H3K27me3 (Neither) (**Table S7**)  Genes with H3K4me3, H3K4K27me3, H3K27me3 and Neither marks in EP156T cells(0.84 MB XLS)  Click here for additional data file
Genes (2301): A4GNT, AASDHPPT, AATF, ABAT, ABCB7, ABCB9, ABCC9, ABHD2, ABHD8, ABLIM1, ABR, ABTB2, ACAP2, ACAT1, ACBD6, ACCS, ACHE, ACOT13, ACOT7, ACSS1, ACTL6B, ACTR3, ACTR6, ACVR2B, ADAM12, ADAM22, ADAM8, ADAMTS1, ADAMTS17, ADAMTS20, ADAMTS3, ADAMTS5, ADAMTS8, ADAMTS9, ADCYAP1, ADGRB2, ADGRB3, ADGRF5, ADGRG2, ADGRL2, ADIPOR1, ADORA3, ADRA2B, ADSS1, ADSS2, AEN, AGL, AGPAT4, AGTPBP1, AHR, AHSA1, AIF1L, AK5, AK8, AK9, AKAP1, AKAP10, AKAP12, AKAP8L, AKAP9, AKIRIN1, AKIRIN2, AKT1, ALB, ALCAM, ALDH1A2, ALDH3A2, ALDOA, ALG13, ALG9, ALMS1, ALX4, AMD1, AMDHD1, AMIGO1, AMIGO2, AMOT, AMPD2, ANGEL1, ANGPT1, ANGPT2, ANK2, ANKFY1, ANKHD1, ANKRD12, ANKRD2, ANKRD29, ANKRD40, ANKRD42, ANKRD9, ANOS1, ANXA11, ANXA7, AOPEP, AP1AR, AP1G2, AP1S2, AP2S1, AP3B2, AP3S1, AP4B1, APBB2, APMAP, APTX, AQP10, AQP11, AR, ARAP1, ARAP2, ARF5, ARHGAP12, ARHGAP26, ARHGAP29, ARHGAP35, ARHGAP4, ARHGDIB, ARHGEF10, ARHGEF17, ARHGEF2, ARHGEF3, ARHGEF39, ARHGEF6, ARHGEF7, ARID4A, ARL4C, ARL6, ARMCX1, ARMCX2, ARMCX3, ARMCX4, ARMH4, ARRDC2, ARRDC4, ARSA, ARSJ, ASAH2, ASAP2, ASB13, ASB8, ASCC1, ASCC3, ASCL2, ASGR1, ASH1L, ASH2L, ASIC1, ASNS, ASPH, ASRGL1, ASTN2, ASXL1, ATF2, ATF3, ATF7, ATG4A, ATG9A, ATL2, ATM, ATOH8, ATP1B2, ATP1B3, ATP2A3, ATP2B2, ATP5F1D, ATP5MC2, ATP5MC3, ATP6V0A2, ATP6V1A, ATP6V1B2, ATP7B, ATP8A1, ATP8B3, ATRN, ATRNL1, ATXN7L2, AUH, AUTS2, AXDND1, AXIN2, AXL, B3GALNT2, B3GALT2, B3GAT2, B3GNT3, B4GALNT3, B4GALNT4, B9D1, BABAM2, BACC1, BACH1, BAG1, BAHD1, BANK1, BARD1, BARHL2, BARX2, BATF3, BBC3, BBS4, BBX, BCL11A, BCL11B, BCL2, BCL2L2, BCOR, BDKRB2, BDNF, BDP1, BEND6, BET1, BEX2, BFSP1, BGN, BIK, BIRC5, BIRC6, BLMH, BLOC1S5, BMERB1, BMF, BMP2K, BMP6, BMPER, BMPR1B, BNC1, BNIP3, BNIP3L, BOD1L1, BORCS6, BRD3, BRDT, BRF1, BRMS1, BRMS1L, BRPF3, BRS3, BSN, BTBD10, BTBD8, BTC, BTF3, BTK, BTN3A3, BUB1, BUB3, C10orf67, C12orf57, C1QTNF1, C1RL, C1orf159, C1orf21, C1orf50, C2CD2L, C3orf52, C8orf48, CA10, CA5B, CABLES2, CABP1, CACNA1G, CACNB2, CACNB4, CACNG1, CACNG2, CACNG4, CALCR, CALN1, CAMK1D, CAMK2B, CAMK2N2, CAPN10, CARD10, CARNMT1, CASK, CASP10, CASP3, CAST, CBFB, CBLB, CBLN1, CBR1, CBR4, CBS, CBX2, CBX4, CBX8, CCDC12, CCDC178, CCDC183, CCDC186, CCDC198, CCDC50, CCDC88A, CCKBR, CCL27, CCL3, CCNC, CCND2, CCNE2, CCR6, CCSAP, CD1D, CD200, CD274, CD3G, CD40, CD44, CD9, CD96, CDC16, CDC25C, CDC42, CDC42BPA, CDC42EP4, CDC50A, CDCA7, CDH12, CDH13, CDH2, CDH3, CDH4, CDH6, CDH7, CDK13, CDK16, CDK2AP2, CDK5R1, CDKN1A, CDKN1B, CDKN2A, CDKN2C, CDON, CEBPD, CELF2, CELF4, CELSR1, CELSR2, CELSR3, CEMIP2, CEP290, CEP43, CEP44, CEP57, CEP70, CEP72, CEP85L, CEPT1, CERS6, CFAP100, CFAP61, CFAP70, CFAP91, CGGBP1, CGN, CGNL1, CHI3L1, CHM, CHN1, CHRAC1, CHRNA5, CHRNA7, CHRND, CHST2, CHST3, CHST9, CHURC1, CIITA, CIZ1, CKB, CKMT2, CLASP2, CLCC1, CLCN6, CLDN1, CLDN23, CLDN5, CLK3, CLN5, CLOCK, CMKLR2, CMPK1, CNDP2, CNIH3, CNKSR2, CNNM1, CNNM4, CNP, CNTN5, COA8, COG2, COG3, COG5, COL12A1, COL1A1, COL23A1, COL27A1, COL2A1, COL4A3, COL4A4, COL8A1, COL9A2, COLEC12, COMMD3, COPS3, COPS7A, COQ3, COQ7, CORO1B, CORO2A, COX5B, COX6A1, CPB2, CPNE1, CPNE7, CPSF6, CPT1A, CRABP1, CRABP2, CREB5, CREM, CRH, CRIPT, CROT, CRY2, CRYBA2, CSNK1D, CSNK2A1, CSNK2A2, CSRP1, CST3, CSTA, CSTF1, CSTF2, CTBP2, CTDSPL2, CTH, CTIF, CTNNAL1, CTNND1, CUEDC1, CUL1, CUL2, CUX2, CX3CL1, CXCL3, CXCR4, CXXC4, CXXC5, CYB561D1, CYB5D1, CYP1A1, CYP24A1, CYP26A1, CYP26B1, CYP2J2, CYP2R1, CYP2S1, CYP2U1, CYP46A1, CYRIB, DAB2, DAB2IP, DACH1, DACT1, DBN1, DCAF10, DCAF8, DCDC1, DCHS2, DCTN4, DCUN1D2, DDN, DDR1, DDX21, DDX23, DDX3Y, DDX56, DDX6, DEFA3, DENND1B, DENND2D, DENND4A, DEPDC4, DEPDC5, DEPTOR, DESI1, DGKE, DGKH, DGKZ, DGUOK, DHDDS, DHRS3, DHX15, DIABLO, DIAPH2, DIPK1B, DLC1, DLG1, DLG4, DLGAP4, DLL1, DLL3, DLL4, DLX1, DLX3, DLX4, DMD, DMRT3, DMTF1, DNAAF4, DNAH11, DNAH9, DNAJA1, DNAJB14, DNAJC11, DNAJC17, DNAJC19, DNAJC25, DOK5, DOK6, DOP1A, DPAGT1, DPCD, DPF1, DPF3, DPP8, DPPA3, DPYSL2, DPYSL3, DR1, DRC2, DRD2, DSC3, DSG3, DST, DSTYK, DTWD1, DUS3L, DUSP23, DUSP26, DYNC1H1, DYNC2I1, DYNLL1, DYNLL2, DYNLRB2, DYRK1A, DZIP1, E2F3, EBAG9, EBF3, EBI3, EDA, EDARADD, EEFSEC, EEIG2, EFCAB13, EFHD1, EGLN1, EGLN3, EGR2, EIF1AX, EIF2A, EIF2AK1, EIF2B2, EIF5B, ELAC2, ELAVL2, ELF1, ELF4, ELK1, ELK4, ELMOD1, ELMOD2, ELOA, ELOVL2, ELP3, EMG1, EMID1, EML1, EMP2, EMX2, EN1, ENPEP, ENPP1, ENTPD2, ENTPD5, ENTREP1, ENTREP3, EOMES, EP300, EPB41L2, EPB41L4B, EPHA4, EPHA5, EPHA7, EPS15, ERBB4, ERBIN, EREG, ERG, ERICH1, ERLEC1, ERO1B, ERRFI1, ESAM, ESR1, ESRRB, ESRRG, ESS2, ESYT2, ETF1, ETNPPL, ETV4, EVA1C, EXOSC5, EXOSC8, EXT2, EXTL3, EYA3, EZH2, FAAP100, FAAP20, FABP5, FADD, FAM114A2, FAM13A, FAM13C, FAM171B, FAM174C, FAM184A, FAM204A, FAM20B, FAM221B, FAM222B, FAM227B, FAM234B, FAM53C, FAM81A, FANCB, FANCC, FANCG, FAP, FAR1, FARP1, FBLN5, FBN1, FBXL20, FBXL22, FBXL4, FBXL7, FBXO3, FBXO7, FBXO8, FBXW11, FCAMR, FDXR, FEM1C, FERD3L, FEZ2, FFAR4, FGB, FGD1, FGD6, FGF10, FGF14, FGF17, FGF6, FGF7, FGF9, FGFR1, FHIP2B, FHIT, FHL2, FHL3, FHOD3, FIBCD1, FICD, FIG4, FIGNL1, FKBP10, FKBP1A, FKBP2, FKBP5, FLCN, FLI1, FMC1, FMNL1, FMOD, FN1, FNBP1L, FNTB, FOXA2, FOXB1, FOXC1, FOXD3, FOXF1, FOXG1, FOXJ1, FOXL1, FOXL2, FOXN4, FOXP2, FOXQ1, FRMD3, FRMPD1, FRY, FSCB, FST, FSTL5, FTL, FUBP1, FURIN, FUS, FUT8, FXR2, FXYD3, FXYD5, FYRD1, FZD1, FZD10, FZD7, FZD8, G0S2, G3BP2, GAB1, GAB3, GABARAPL2, GABBR1, GABPB2, GABRA1, GABRB2, GABRE, GAD1, GADD45G, GALNT5, GALNT7, GALNTL5, GAPDHS, GAREM1, GAS1, GATA2, GATA6, GATB, GBA2, GBGT1, GBX2, GCA, GCC1, GCLC, GCNT1, GDAP1, GDI2, GDNF, GDPD5, GEMIN6, GFI1, GGA3, GHITM, GHR, GID4, GIMAP2, GJA4, GJB1, GJB6, GJC1, GK, GLA, GLE1, GLG1, GLI1, GLI4, GLIPR1, GLIPR2, GLRA2, GLS2, GLUL, GMIP, GMPPA, GMPS, GNA14, GNAL, GNAS, GNB1, GNG11, GNG12, GNS, GOLGA7, GOLT1B, GORASP1, GPATCH2L, GPC3, GPD1L, GPM6B, GPR12, GPR137B, GPR160, GPR31, GPR34, GPR39, GPRC5A, GPT2, GPX6, GRAP2, GRB10, GREB1, GREM1, GREM2, GRIA2, GRIA3, GRIA4, GRID2, GRIN2B, GRK5, GRWD1, GSC, GSN, GSPT2, GSTA4, GSTO1, GSTP1, GSX1, GTF2F1, GTF3C6, GTPBP4, GUCY1A1, GUCY1B1, GZMA, H1-0, H2AC12, H2BC11, H2BC12, H3-3B, H4C4, HADHA, HAND1, HAP1, HAPLN1, HAUS4, HAX1, HBD, HBQ1, HBS1L, HCK, HDAC1, HDAC4, HDDC2, HDGF, HDGFL3, HECW2, HEMGN, HERC1, HERC3, HERC5, HES1, HES7, HEXA, HEXIM2, HEY1, HEY2, HFE, HGF, HHAT, HHIP, HINFP, HINT1, HINT2, HINT3, HIP1, HK1, HLA-B, HLF, HMGCL, HMGN5, HMMR, HMX2, HNF1B, HNRNPA2B1, HNRNPH1, HNRNPH2, HNRNPU, HNRNPUL1, HOMER2, HORMAD2, HOXA10, HOXA11, HOXA7, HOXA9, HOXB6, HOXB7, HOXB8, HOXB9, HOXC10, HOXC13, HOXC6, HOXC8, HOXC9, HOXD1, HOXD12, HPCAL4, HPGD, HPRT1, HPS5, HPSE2, HRK, HS3ST1, HS3ST3A1, HS3ST3B1, HS3ST4, HS3ST5, HS6ST2, HSD11B1, HSD11B2, HSPB8, HSPE1, HTR1B, HTR2C, HTR4, HTRA1, HTRA2, HYI, ID2, ID4, IDH3G, IER2, IER5, IER5L, IFI30, IFIT5, IFT172, IFT25, IGF1R, IGF2R, IGFBP2, IGFBP3, IGFBP5, IGFBPL1, IGSF21, IKBIP, IL12A, IL13RA1, IL15, IL19, IL1RAP, IL1RAPL2, IL20RA, IL7, IL9, ILF3, ILK, IMMP2L, IMPDH1, INA, INF2, INO80B, INO80C, INPP4A, INPP5J, INSIG1, INSM2, IP6K1, IP6K2, IPO13, IQSEC1, IRF1, IRF2BP2, IRF4, IRF6, IRF8, IRS1, IRS2, IRS4, IRX4, ISL1, ISL2, ISM2, ISOC2, ITGA4, ITGAD, ITGB3, ITGBL1, ITM2C, ITPRIPL1, ITSN1, JADE2, JADE3, JAM2, JOSD2, JUNB, JUND, JUP, KANK1, KANK2, KAT2A, KAT2B, KATNB1, KAZALD1, KBTBD11, KCNA1, KCNA5, KCNAB1, KCNC3, KCND2, KCNH2, KCNH3, KCNJ11, KCNJ15, KCNJ2, KCNJ5, KCNK1, KCNK15, KCNK2, KCNMA1, KCNMB4, KCNN2, KCNN4, KCNS3, KCTD15, KCTD8, KDM2B, KDM4D, KDM6A, KDR, KEAP1, KHDRBS3, KIAA0232, KIAA0319L, KIAA0408, KIAA1217, KIF11, KIF23, KIRREL1, KIT, KLC4, KLF10, KLF14, KLF15, KLF4, KLF8, KLF9, KLHDC2, KLHL24, KLHL42, KLHL7, KLHL9, KMT5C, KNTC1, KRABD4, KRT1, KRT6C, KRTAP11-1, KYNU, L3MBTL3, L3MBTL4, LAMP5, LANCL1, LARP1B, LARP4, LAS1L, LBH, LCA5, LCE1E, LCP1, LDHB, LDOC1, LEF1, LEMD2, LENG8, LGI1, LHB, LHFPL1, LHX1, LHX2, LHX4, LHX6, LHX9, LIMK2, LIMS1, LIN7A, LIPG, LMAN1, LMO1, LMO3, LNPK, LPCAT1, LRAT, LRCH3, LRIF1, LRP1, LRP2, LRP4, LRPAP1, LRRC14, LRRC23, LRRC8A, LRRC8E, LRRFIP1, LRRN1, LSM14B, LTBP1, LTBP3, LTO1, LUC7L2, LUZP2, LY6D, LYPD1, LYPD5, LYSMD3, LYSMD4, LYST, LZTFL1, MACROH2A2, MAD2L1, MAF, MAFB, MAFF, MAGEB6, MAGEE1, MAGEH1, MAGI2, MAGI3, MAML1, MAN1A1, MAN1A2, MANEAL, MAOB, MAP2, MAP2K3, MAP2K4, MAP3K10, MAP3K13, MAP3K20, MAP3K5, MAP3K7, MAP3K8, MAP4K3, MAP4K4, MAPK11, MAPK8IP2, MAPRE2, MAPRE3, MAPT, MARCHF4, MARCHF5, MARCHF8, MARK1, MARK4, MASTL, MAT1A, MATCAP2, MATN2, MATR3, MBD1, MBD3, MBIP, MC4R, MC5R, MCF2L2, MCFD2, MCOLN3, MDFI, MDGA1, MDM2, MECP2, MED13L, MED14, MED27, MED31, MED9, MEF2C, MEF2D, MEGF11, MEIS2, MEIS3, MERTK, MET, METRNL, METTL5, MEX3B, MFGE8, MFSD2A, MGAT4A, MGMT, MICU3, MID1, MID1IP1, MIDEAS, MIER1, MIMS2, MIPOL1, MIS18BP1, MMP11, MMP24, MMUT, MNX1, MOB1A, MOB3B, MON2, MORC1, MORC2, MORF4L2, MOSPD1, MPP1, MPPED1, MPPED2, MPZL1, MPZL2, MRAP2, MRPL11, MRPL13, MRPL14, MRPL33, MRPL57, MRPL9, MRPS10, MRPS14, MRPS17, MRPS22, MS4A8, MSANTD3, MSN, MSRB3, MSX1, MSX2, MTA3, MTFMT, MTHFD2, MTMR2, MTMR3, MTMR9, MTNR1A, MTPN, MTUS1, MTUS2, MTX1, MUS81, MX2, MXD1, MXI1, MXRA5, MXRA7, MYADM, MYBPC2, MYC, MYCL, MYH4, MYH9, MYL6, MYLIP, MYO10, MYO1D, MYO3A, MYOCD, NAB1, NACC1, NAGS, NALF2, NAMPT, NAP1L2, NAP1L3, NAPG, NARS1, NAV1, NBEA, NCBP1, NCLN, NCOA7, NCOR1, NDC1, NDEL1, NDP, NDUFAF4, NDUFB2, NDUFB6, NDUFS5, NDUFS7, NDUFV2, NECTIN1, NEDD4, NEDD4L, NEGR1, NEIL3, NELFCD, NELL2, NEO1, NES, NEURL1, NEUROG2, NFATC1, NFIA, NFIL3, NFKB1, NFKB2, NFKBIE, NFYA, NGFR, NHLRC2, NIN, NINJ2, NISCH, NKD1, NKIRAS1, NKX2-1, NKX2-2, NKX2-3, NKX2-8, NKX3-1, NKX3-2, NLGN4X, NLGN4Y, NLK, NME2, NMI, NMNAT1, NMNAT2, NMNAT3, NOG, NOL4, NOS1, NOS2, NOSIP, NPAS1, NPAS2, NPDC1, NPLOC4, NPNT, NPR3, NPY1R, NR0B1, NR2F1, NR2F6, NR3C2, NR4A2, NR4A3, NRCAM, NREP, NRG1, NRG2, NRIP3, NRXN1, NRXN3, NSA2, NSD1, NSG1, NT5C2, NT5DC1, NT5DC2, NT5E, NTF4, NTMT1, NTN3, NTNG1, NTNG2, NTRK2, NUBPL, NUDCD2, NUDT21, NUMA1, NUP107, NUP42, NUP54, NUP85, NXPE3, NXPH3, NXPH4, NXT2, NYX, ODAD2, OGA, OGFRL1, OGT, OLFM4, OLIG1, OLIG2, ONECUT1, OPA1, OPALIN, OPHN1, ORC4, ORC5, OSBPL6, OSBPL9, OSR1, OSTF1, OTOP3, OTP, OTX1, OTX2, OXCT1, OXGR1, P2RY1, P2RY10, P3H4, P4HA1, P4HA3, PABPC5, PACS2, PAFAH1B2, PAK1IP1, PAK3, PAM, PAPLN, PAPSS1, PAQR3, PAQR5, PARM1, PARP6, PARP8, PARS2, PARVB, PAWR, PAX1, PBDC1, PBK, PBX2, PCBD2, PCDH10, PCDH11Y, PCDH7, PCDH8, PCDHAC1, PCDHGC3, PCF11, PCGF5, PCNP, PCOLCE2, PCSK5, PCSK6, PDCD5, PDE11A, PDE3A, PDE3B, PDE6C, PDE8A, PDE9A, PDGFB, PDGFD, PDGFRL, PDK3, PDLIM3, PDP1, PDRG1, PDS5B, PDZD11, PDZD8, PDZRN3, PEA15, PELI2, PEMT, PENK, PEPD, PER1, PEX14, PEX16, PFKP, PFN2, PGAP6, PGPEP1, PGRMC1, PGRMC2, PHC1, PHC2, PHC3, PHF1, PHF10, PHF13, PHF2, PHF20L1, PHF21B, PHF8, PHKA2, PHLDA1, PHTF1, PHYHIPL, PIAS3, PIBF1, PICALM, PIGA, PIGC, PIGQ, PIK3R4, PIM3, PINX1, PIP4P1, PITHD1, PITRM1, PITX1, PIWIL4, PJA1, PJA2, PKD2, PKIB, PKN2, PKP3, PLA2G1B, PLA2G4A, PLA2G6, PLAAT4, PLAG1, PLAGL2, PLAUR, PLCB1, PLCG2, PLEK2, PLEKHH2, PLEKHH3, PLPP1, PLPP2, PLPP3, PLPP4, PLPPR4, PLPPR5, PLS3, PLSCR4, PLXDC1, PLXDC2, PLXNA2, PMP22, PNMA1, PNMA5, PNOC, PNPLA4, POC1B, POLE3, POLR1D, POLR1F, POLR1H, POLR3G, POP5, POPDC3, POU3F3, POU3F4, PPARG, PPARGC1A, PPIL1, PPIL2, PPM1B, PPM1D, PPM1E, PPM1G, PPP1R14B, PPP1R15A, PPP1R3D, PPP2R1A, PPP2R1B, PPP2R2B, PPP2R3A, PPP2R5A, PPP2R5E, PPP3R1, PPP4C, PPP4R1, PPP4R3B, PQBP1, PRDM1, PRDM2, PREP, PREX2, PRIM2, PRIMA1, PRKAA2, PRKACB, PRKAG2, PRKCA, PRKCE, PRKCG, PRKCH, PRKCQ, PRKG1, PRKX, PRLHR, PROM1, PROM2, PROSER2, PROX1, PRPF18, PRPF39, PRPF8, PRPS1, PRR5, PRRG1, PRRX1, PRSS16, PSD3, PSEN1, PSMA1, PSMA2, PSMA4, PSMB2, PSMB4, PSMC3, PSMD1, PSME3, PSMF1, PSMG1, PSTPIP2, PTGDR, PTGER2, PTGER3, PTGER4, PTGES3, PTGFR, PTGR2, PTGR3, PTH1R, PTK2, PTN, PTPN14, PTPN23, PTPN6, PTPN9, PTPRM, PTTG1, PUDP, PURB, PURG, PWWP2B, PYGO1, PYHIN1, QTMAN, QTRT2, RAB14, RAB26, RAB30, RAB37, RAB3A, RAB3C, RAB3IL1, RAB40C, RAB43, RAB5A, RAB6B, RAB9A, RAB9B, RACK1, RAD21, RAD54B, RAE1, RAG1, RAG2, RAI14, RAMP1, RAMP2, RANBP6, RANGAP1, RAP1B, RAP1GDS1, RAPGEF4, RAPGEFL1, RARA, RARG, RASA2, RASAL2, RASD1, RASEF, RASGEF1B, RASGRF1, RASGRP1, RASL10B, RASL11A, RASSF2, RAVER2, RB1CC1, RBFOX2, RBM23, RBM28, RBM33, RBM8A, RBMS1, RBMXL2, RCBTB1, RCC1, RCN1, RCN3, RDH10, RDH11, RDH16, REG3G, REPIN1, RFX3, RFX4, RGL1, RGS10, RGS7, RHBDF1, RHEB, RHOBTB1, RHOF, RHOU, RHOV, RIC8B, RIMS1, RIOK3, RLIM, RNASE4, RNF111, RNF114, RNF122, RNF128, RNF138, RNF146, RNF150, RNF157, RNF180, RNF19A, RNF220, RNF39, RNF4, RNF43, RNFT2, RNGTT, RNPC3, ROBO1, ROBO2, ROMO1, ROPN1L, ROR2, RORA, RPAP2, RPF1, RPF2, RPL23, RPL27A, RPL34, RPL38, RPL7, RPLP1, RPP38, RPS12, RPS19, RPS23, RPS5, RPS6KA1, RPUSD4, RRAGA, RRAGD, RRBP1, RREB1, RRP8, RSPH4A, RTBDN, RTKN, RTL3, RTL5, RTL6, RTN4RL2, RTRAF, RTTN, RUBCNL, RUFY2, RUNX1, RUNX1T1, RWDD3, RXRB, RYBP, S100A13, S100A2, S1PR2, SAFB, SAFB2, SALL1, SALL3, SALL4, SAMD1, SAP30, SART1, SATB2, SBSPON, SCAMP2, SCARB2, SCEL, SCG3, SCGN, SCLY, SCML1, SCML2, SCN3B, SCN4B, SCN5A, SCNN1G, SDC1, SDC2, SDE2, SDHAF3, SDHAF4, SEC63, SELPLG, SEMA3A, SEMA3C, SEMA3F, SEMA5B, SEMA6A, SEMA6C, SEMA6D, SENP1, SEPTIN3, SEPTIN4, SEPTIN6, SERPINA6, SERPINA9, SERPINB1, SERPINE1, SERTAD2, SERTAD4, SFN, SFTPD, SFXN1, SFXN3, SFXN4, SFXN5, SGCE, SGCG, SGPP1, SH3BGR, SH3BP1, SHB, SHC1, SHF, SHISA2, SHQ1, SIAH2, SIRT5, SIX1, SIX6, SKIC8, SLC10A3, SLC15A1, SLC16A2, SLC16A6, SLC17A7, SLC18A2, SLC19A1, SLC1A1, SLC1A3, SLC1A4, SLC22A2, SLC22A3, SLC25A21, SLC25A22, SLC25A24, SLC25A35, SLC25A51, SLC2A11, SLC2A4, SLC30A1, SLC34A2, SLC35A1, SLC35A5, SLC35B2, SLC35C1, SLC35D3, SLC35D4, SLC35E3, SLC35F3, SLC35G1, SLC37A2, SLC38A1, SLC38A4, SLC39A11, SLC39A3, SLC40A1, SLC41A3, SLC43A1, SLC44A5, SLC4A1AP, SLC4A8, SLC6A12, SLC6A14, SLC6A15, SLC6A2, SLC6A20, SLC6A4, SLC7A3, SLC7A8, SLC8A3, SLC9A1, SLC9A2, SLC9A6, SLC9A7, SLCO1C1, SLCO2A1, SLCO4A1, SLCO5A1, SLF2, SLIRP, SLITRK4, SLITRK5, SMAD2, SMAD4, SMAD6, SMAD7, SMARCA2, SMARCD3, SMIM29, SMNDC1, SMOC1, SMPD1, SMS, SMTN, SMU1, SMUG1, SNAP25, SNAPC4, SNCA, SNRPC, SNRPN, SNX16, SNX18, SNX2, SNX27, SNX3, SNX7, SOCS2, SOCS4, SOCS6, SON, SORBS1, SORBS2, SORBS3, SOWAHA, SOX18, SOX21, SOX3, SOX5, SOX7, SP1, SP100, SP8, SPAG1, SPAG6, SPAG9, SPART, SPATA13, SPATA7, SPCS2, SPECC1, SPG21, SPHK2, SPICE1, SPINT1, SPOCK3, SPON1, SPR, SPRY4, SPSB3, SPSB4, SQLE, SRCIN1, SREK1IP1, SRPK1, SRPRA, SRPRB, SRPX, SRPX2, SRY, SSB, SSBP4, SSR4, SSRP1, SSTR1, SSTR2, ST3GAL1, ST3GAL2, ST3GAL3, ST6GALNAC2, ST8SIA1, ST8SIA4, STAC, STARD8, STAT3, STEAP2, STIL, STIM1, STK17A, STK17B, STK25, STK32A, STK32B, STK39, STMN3, STOX1, STX11, STYK1, STYX, SUCO, SULF1, SULT1E1, SUOX, SURF4, SV2B, SYN1, SYNDIG1, SYNE2, SYNGAP1, SYNGR1, SYNJ1, SYNJ2BP, SYNRG, SYP, SYPL1, SYT10, SYT9, SYTL4, TAB2, TAC4, TACC1, TACR1, TAF2, TAF4, TAF6, TAFA2, TAL1, TALDO1, TAMM41, TANC1, TAP1, TARDBP, TAX1BP3, TBC1D1, TBC1D16, TBC1D23, TBC1D9, TBK1, TBKBP1, TBX21, TBX3, TBX5, TCEAL8, TCF3, TCFL5, TCP11L2, TDP2, TDRD7, TECTB, TEKT1, TENT5C, TEPSIN, TEX2, TFAP2A, TFAP2B, TFCP2L1, TFIP11, TGFB1, TGFBR1, THAP8, THUMPD2, TIGD4, TIMM10B, TIMMDC1, TIMP1, TINF2, TKT, TKTL2, TLCD3B, TLCD4, TLE3, TLE4, TLE6, TLX3, TM2D2, TM2D3, TMCC2, TMED3, TMED9, TMEM106B, TMEM117, TMEM131L, TMEM184C, TMEM237, TMEM255A, TMEM259, TMEM266, TMEM47, TMEM60, TMEM70, TMEM87A, TMEM9, TMOD2, TMOD3, TMPRSS3, TMSB4Y, TMX4, TNC, TNFAIP8, TNFRSF11A, TNFRSF19, TNFSF11, TNFSF9, TNKS2, TNPO2, TNRC6A, TNRC6B, TNS4, TOB1, TOM1, TOPBP1, TOR1A, TOX, TP53BP2, TP53I11, TP53INP1, TP73, TPBG, TPCN2, TPM3, TPP2, TPR, TPST1, TPST2, TRAFD1, TRAIP, TRAM2, TRAPPC8, TRIB1, TRIM45, TRIM62, TRIM65, TRIM7, TRIM9, TRMT2B, TRMT5, TRPM2, TSC22D1, TSC22D2, TSC22D3, TSEN15, TSG101, TSGA13, TSLIG3A, TSLP, TSNARE1, TSNAX, TSPAN12, TSPAN18, TSPAN32, TSPAN33, TSPAN5, TSPAN7, TSPYL1, TST, TTC1, TTC13, TTC8, TTC9C, TTLL7, TUBB2B, TUBE1, TUFM, TUSC1, TXLNA, TXNIP, TXNL1, TYRO3, UACA, UBE2E2, UBE2J1, UBE2J2, UBE2Q2, UBQLN2, UCHL1, UHRF2, ULBP1, ULBP2, UNC50, UNC5B, UPF3B, UQCRFS1, USP1, USP3, USP30, USP5, USP51, UTP15, UTP3, UTY, VAMP2, VASH1, VASP, VAV3, VDAC1, VEGFB, VEGFC, VEPH1, VGLL2, VGLL4, VPS26B, VPS26C, VPS33A, VPS37B, VPS39, VSNL1, VSX1, VTI1A, VWA5A, WASF3, WASHC3, WBP2, WDR20, WDR35, WDR45, WDR72, WDR91, WDTC1, WFDC13, WFDC2, WHRN, WNK3, WNT2, WNT9A, XAB2, XIAP, XKR5, XKR6, XKRX, XPNPEP1, XRCC1, XXYLT1, XYLT1, YAF2, YARS1, YBX1, YBX3, YES1, YIF1A, YIPF3, YPEL1, YPEL4, YPEL5, YTHDF1, YTHDF2, YTHDF3, ZBED2, ZBED4, ZBTB2, ZBTB41, ZBTB8A, ZC2HC1A, ZC4H2, ZDHHC12, ZDHHC2, ZDHHC5, ZDHHC9, ZFP36L2, ZFP69, ZFPM1, ZFX, ZFY, ZFYVE28, ZFYVE9, ZHX2, ZIC2, ZIC3, ZKSCAN1, ZKSCAN7, ZMYM3, ZNF136, ZNF155, ZNF175, ZNF180, ZNF181, ZNF184, ZNF202, ZNF207, ZNF215, ZNF226, ZNF227, ZNF232, ZNF236, ZNF239, ZNF248, ZNF267, ZNF274, ZNF280C, ZNF281, ZNF32, ZNF334, ZNF345, ZNF347, ZNF384, ZNF385B, ZNF397, ZNF449, ZNF480, ZNF512, ZNF521, ZNF528, ZNF532, ZNF536, ZNF562, ZNF566, ZNF593, ZNF615, ZNF664, ZNF665, ZNF669, ZNF684, ZNF703, ZNF75D, ZNF77, ZNF84, ZNF875, ZSWIM2
